Source: Rummagene, which extracts columns of genes from supplementary tables. Genes are given as human symbols even where the study used another organism, and not in the table's order.

Genes (19): CCL2, CCL5, CXCL10, CXCL9, EGF, HGF, IL10, IL13, IL15, IL17A, IL2, IL4, IL5, IL6, IL7, TNFRSF10B, TNFRSF1A, TNFRSF1B, VEGFA
Column: v1.xml-Table_2-Serum_factor

Genes (12): CCL5, CXCL10, CXCL9, EGF, HGF, IL13, IL15, IL4, IL5, IL6, TNFRSF1A, TNFRSF1B
Column: v1.xml-Table_3-Serumfactor; v1.xml-Table_4-Serum_factors

Paper: PMC2645643
